Paper: PMC3305596
Gene lists read by software from the paper's tables and supplementary files (Rummagene). Names were converted to human gene symbols, whatever the organism studied; row order is not kept.

Column: 2041-9414-3-2.nxml--IMR_90
Caption: and IL-8 showed increased expression in IMR90 cells, whereas, NFκB1, NFκBIA, FN1 (fibronectin 1), GADD**4**  Genes differentially expressed in signal transduction pathwayGeneFN1JUNNFKB1NFKBIABIRC2GADD45ATMEPAITFRCCEBPBCXCL9IRF1
Genes (14): ANAPC4 BIRC5 CCNB1 CCNE2 CCNH CDC20 CDKN3 GADD45A KPNA2 MCM2 PCNA RB1 RGCC UBA1

Column: 2041-9414-3-2.nxml--Unnamed_3
Genes (11): BIRC2 CEBPB CXCL9 FN1 GADD45A IRF1 JUN NFKB1 NFKBIA PMEPA1 TFRC

Column: 2041-9414-3-2.nxml--IMR-90
Genes (9): BIRC2 BMP2 CSF2 CXCL8 HK2 IGFBP3 IRF1 JUN TFRC

Column: 2041-9414-3-2.pdf-4-Unnamed_1
Genes (17): ANAPC2 BAX CCNB1 CCNE1 CCNG2 CDC16 CDK5R2 CDKN3 CKS1B E2F1 MAD2L2 MCM7 MKI67 PCNA PKMYT1 RB1 UBA1
